Paper: PMC4596823
Gene lists read by software from the paper's tables and supplementary files (Rummagene). Names were converted to human gene symbols, whatever the organism studied; row order is not kept.

Column: pone.0137494.s002.docx-0-Gene
Caption: were highly expressed in triple-layered MSC sheet compared with single cell sheet (Fig 2, **S1 Table**)  The relative expression value of genes for singe and multilayered MSCs sheet in the Real Time PCR.(DOCX)  Click here for additional data file
Genes (7): COL2A1, LMNA, VEGFA, HGF, COL1A2, FN1, COL1A1
